Paper: PMC8024315
Source: Rummagene, which extracts columns of genes from supplementary tables. Genes are given as human symbols even where the study used another organism, and not in the table's order.

Column: 42003_2021_Article_1970.nxml--TFs_in_Module_1
Caption: clustering was not driven by motif’s trivial information content (Supplementary Fig. 2a, b). Module **1**  TFs in Module 1 are annotated as CNCC markers, pathways and other CNCC TFsNR2F2TCF12ALX3POU2F1ETV4HEY1TEAD3PHOX2A
Genes (8): CTCF, ERG, MYCN, PRRX2, RXRA, RXRB, SOX11, TFAP2A

Column: 42003_2021_Article_1970.nxml--Annotation
Genes (8): ALX4, E2F2, FLI1, POU3F3, PRRX1, TCF4, TEAD4, TFAP2B

Column: 42003_2021_Article_1970.nxml--Unnamed_2
Genes (8): ALX1, HEYL, NR2F1, POU3F1, SHOX2, SP2, TCF3, TEAD2

Column: 42003_2021_Article_1970.nxml--Unnamed_3
Genes (8): ALX3, ETV4, HEY1, NR2F2, PHOX2A, POU2F1, TCF12, TEAD3

Column: 42003_2021_1970_MOESM5_ESM.xlsx-Supplementary_Data_2-Supplementary_Data_2_The_upstream_TFs_and_REs_regulating_ALX1
Caption: ALX1 was the core TF in a dense TF network and regulates many Module **2**  Supplementary Data 2
Genes (287): ALX1, ALX3, ALX4, AR, ARID3A, ARID3B, ARID5A, ARNT, ARNT2, ASCL1, ATF3, BARHL1, BARX1, BBX, BHLHA15, BHLHE40, CDX1, CEBPA, CEBPB, CEBPD, CEBPE, CEBPG, CLOCK, CREB3L1, CREB3L2, CTCF, CUX1, CUX2, DBP, DLX1, DLX2, DLX3, DLX4, DMBX1, E2F1, E2F2, E2F3, E2F4, E2F5, E2F6, E2F7, EBF1, EGR1, ELF1, ELF2, ELF4, ELK1, ELK3, ELK4, EMX2, EN1, EN2, ERF, ERG, ESRRA, ETS1, ETS2, ETV1, ETV3, ETV4, ETV5, ETV6, FLI1, FOXA1, FOXB1, FOXC1, FOXC2, FOXD1, FOXD2, FOXD3, FOXG1, FOXJ2, FOXJ3, FOXK1, FOXK2, FOXL1, FOXL2, FOXM1, FOXO1, FOXO3, FOXO4, FOXO6, FOXP1, FOXP2, FOXP3, FOXP4, FOXS1, GABPA, GATA1, GATA2, GBX2, GMEB2, GSX1, HES1, HES2, HES7, HESX1, HEY1, HEY2, HEYL, HIF1A, HMX1, HNF1A, HOXA1, HOXA2, HOXA3, HOXA5, HOXA7, HOXB2, HOXB3, HOXB4, HOXB5, HOXB6, HOXB7, HOXB8, HOXC4, HOXC5, HOXD3, HOXD4, ID1, ID2, ID4, IRF1, IRF2, IRF3, IRX1, IRX2, IRX3, IRX5, JDP2, KLF12, KLF13, KLF16, KLF3, KLF4, LBX2, LEF1, LHX2, LHX4, LHX6, LHX8, LMX1B, LYL1, MAFG, MAX, MAZ, MEIS1, MEIS2, MEIS3, MEOX2, MLXIP, MNT, MSX1, MSX2, MXD4, MXI1, MYB, MYBL1, MYBL2, MYC, MYCN, MZF1, NEUROD2, NEUROG2, NFATC1, NFE2, NFE2L1, NFE2L2, NFIA, NFIB, NFIC, NFIL3, NR1D1, NR1H2, NR1H3, NR2C2, NR2F1, NR2F2, NR2F6, NR3C1, NRF1, ONECUT1, PATZ1, PAX3, PAX7, PDX1, PHOX2A, PITX2, PITX3, PKNOX1, PKNOX2, POU2F1, POU2F2, POU2F3, POU3F1, POU3F2, POU3F3, POU3F4, POU5F1, POU6F1, PPARA, PPARD, PRRX1, PRRX2, RARA, RARB, RARG, REST, RFX5, RFX7, RHOXF1, RORA, RUNX2, RUNX3, RXRA, RXRB, RXRG, SHOX2, SMAD3, SMAD4, SOX10, SOX11, SOX12, SOX13, SOX14, SOX15, SOX18, SOX2, SOX21, SOX3, SOX4, SOX5, SOX6, SOX7, SOX8, SOX9, SP1, SP2, SP3, SP4, SP7, SPDEF, SRF, TAL2, TBP, TBX2, TCF12, TCF3, TCF4, TCF7, TCF7L1, TCF7L2, TEAD1, TEAD2, TEAD3, TEAD4, TEF, TFAP2A, TFAP2B, TFAP2C, TFAP2E, TFAP4, TFCP2, TFE3, TFEB, TGIF1, TGIF2, THAP1, THRA, TLX2, TRIM28, USF1, USF2, VSX1, VSX2, YY1, YY2, ZBTB12, ZBTB33, ZBTB7A, ZEB1, ZFX, ZIC2, ZNF281, ZNF410, ZNF711, ZNF740
